Source: Rummagene, which extracts columns of genes from supplementary tables. Genes are given as human symbols even where the study used another organism, and not in the table's order.

Genes (434): CCL18 IL2RA GP1BA SLAMF1 MET GALNT3 ITGAM SERPINA7 FCGR2B SELL IL18BP PLXNA4 CTSL DFFA CD28 PLA2G7 MEGF9 HMOX1 PTH1R CCL17 CCL7 LTBP2 IRAK1 EIF5A CTRC SERPINA5 IL10RA BACH1 MASP1 TGFBR3 ENG LILRB1 FXYD5 PSIP1 MMP9 STK4 NOTCH1 TNFSF10 GH1 FGF23 SH2B3 NRP1 CD163 PRTN3 IL10RB IGFBP1 GP6 LEP NCR1 ITGB6 JUN IL6 KLK6 COL1A1 ZBTB16 EFEMP1 IL20RA TANK HGF CST3 ARTN IL18R1 ICAM3 IL33R DGKZ EIF4EBP1 PGLYRP1 CTSZ IL17RA IL18 CX3CL1 HAVCR1 FST IGFBP7 HEXIM1 MFAP5 CDH5 LCN2 TIE1 AXL CA3 TNFRSF10A TGFB1 CR2 HBEGF ITGA6 PIGR PAPPA SPON1 LPL LGALS3 CSF1 F11R MBL2 PARP1 CES1 TNF KIT AZU1 PRKCQ TCN2 ARNT DLK1 CA4 CXCL12 EPCAM PRELP CEACAM8 TNFRSF1A IL33 TNFRSF14 S100A12 VASN CRTAC1 FCRL6 NRTN DAPP1 COMP OSCAR TIMP1 IL1R2 SCGB3A2 PIK3AP1 MMP2 FAM3B CLEC4C TNFSF12 PADI2 UMOD PRDX5 CXCL16 MMP1 ADA CDSN SPP1 IL24 PROC PRDX1 CD93 ANG VWF TEK IDUA CNTNAP2 CD40LG SIRPA IL7R KLRD1 PTPRS TNFSF11 PRSS8 CD59 HCLS1 TFRC FCN2 MMP7 LILRB2 CD244 GDNF GDF2 CLEC4G SELPLG GLO1 TGM2 CA1 CXCL11 MEPE LIF LDLR RETN IL36R CCL14 PPP1R9B GDF15 FGF2 LAMP3 CKAP4 CD8A IL4R CPB1 C1QTNF1 FCRL3 PLAUR BTN3A2 CLEC6A THBD EDAR CCL16 SERPINE1 SOD1 COL18A1 PDGFB IL5 LTA IL10 TNFSF13B SORT1 IL15RA PDGFA OLR1 TNFRSF13B LGALS4 THPO CDCP1 AREG TREML2 F3 PLAU CXCL6 LY75 IKBKG SFTPD SRC FCGR3B CD274 ADAMTS13 LAG3 PLXNB2 CCL13 NPPB TNXB IL2 MPO FABP2 SIRT2 IL1A CD83 CCL2 LILRB5 BMP6 NFATC3 DKK1 DEFA1 GAS6 TIMP4 IL4 VEGFD OSMR SPARCL1 VSIG2 OSM ALCAM MERTK SIT1 CCL11 CCL5 GRN IL20 IL1RN CLEC7A EBI3 KPNA1 SELP CCL24 CASP3 CA5A FGF5 MMP12 NGF IFNG AXIN1 CXCL5 LILRB4 CNDP1 MGMT IL22RA1 CDH1 SAA4 EPHB4 CFHR5 PLAT FABP4 NCAM1 CHI3L1 DCTN1 DECR1 GLB1 IRF9 PDCD1LG2 TFPI IRAK4 NF2 CCL15 PLTP HSD11B1 IGFBP3 ANGPT1 CASP8 TNFRSF10B PRDX3 PON3 ACP5 MMP10 IL16 MB DCN CD46 ITM2A DCBLD2 CD84 IL13 THBS4 TGFBI CCL8 SRPK2 IGFBP2 AGRP ICAM1 CLEC4D PCSK9 FABP6 IL17D ITGA11 PGF FLT3LG LTBR LIFR ITGB1BP2 SULT1A1 CHIT1 DPP4 IL12B REG3A IL7 BLMH ICAM2 SERPINA12 IL2RB IFNLR1 F7 SH2D1A THBS2 IGFBP6 CCL23 TRIM5 LYVE1 REN MMP3 IL12RB1 CST5 CD4 CCL19 STC1 TNFRSF11A SPRY2 BOC TSLP IL17A TGFA CD6 DNER SELE ANPEP EGFR PTX3 CXCL1 CTSD PAM QPCT IL1R1 CHL1 MARCO SOD2 KRT19 CCL4 LGALS9 FAS ADM FGF21 MILR1 CD5 AMBP TNC GNLY REG1A PECAM1 RARRES2 AGER TRAF2 ITGB2 TNFRSF11B CCL20 CSTB PRSS27 EGLN1 CXADR CD40 HSPB1 FAP VCAM1 CCL28 TRIM21 ACE2 NTF4 TNFRSF9 HSPG2 CCL3 DPP10 CXCL8 F2R PRCP TNFRSF10C CLEC4A KITLG TREM1 CCL25 CXCL10 PI3 HAO1 NOTCH3 EIF4G1 AOC3 RIGI HNMT APOM PRSS2 TPSAB1 FCGR2A FGF19 SPON2 TNFSF14 CXCL9 CPA1 NID1 IL17C FETUB ST6GAL1 TIMD4 IL6R ANGPTL3 CNTN1 PCOLCE VEGFA TNFRSF1B
Column: elife-64827-supp1.xlsx-SF1a-Supplementary_File_1a_Protein_annotation; elife-64827-supp1.xlsx-SF1c-Supplementary_File_1c_Differential_abundance_analysis_for_COVID-19_positive_vs_negative_ESKD_patients; elife-64827-supp1.xlsx-SF1d-Supplementary_File_1d_Associations_of_proteins_with_COVID-19_severity; elife-64827-supp1.xlsx-SF1e-Supplementary_File_1e_Predictors_of_clinical_course_from_Random_Forests; elife-64827-supp1.xlsx-SF1f-Supplementary_File_1f_Proteomic_predictors_of_fatal_COVID-19; and 5 more
Caption: (Figure 1—figure supplement 1a–c). We used the Olink proteomics platform to measure 436 proteins (**Supplementary file 1a**)  Table legends.(a) Protein annotation. List of the 436 proteins measured. GeneID = gene symbol of the gene encoding the protein (used as the main identifier in the manuscript); UniProt = UniProt ID; Olink Assay Name = protein id used by Olink; Protein Name = full protein name; Panel name = the name of the 92 protein multiplex Olink panel on which the protein was measured. (b) Enrichment of Reactome terms for the entire set of proteins measured. The results of enrichment testing for genes corresponding to all 436 measured proteins against the background of the genome. The analysis was performed against the Reactome pathways using string-db. The list of Reactome terms is ordered by the number of proteins associated with the term. (c) Differential abundance analysis for COVID-19-positive vs -negative ESKD patients in subcohort A and B. Summary statistics for all 436 proteins are shown. Pvalue = nominal p-value from linear mixed model. Adjusted Pvalue = p-values after Benjamini–Hochberg correction. Fold change = estimated fold change from regression coefficient. Proteins are ordered based on results in subcohort A: first by whether they are significant or not (at 5% FDR), then by fold change (from positive to negative). Note the associations are not ordered by p-value so strong associations do not necessarily appear at the top of the table. Significant adjusted p-values are coloured in green and non-significant in grey. Estimated fold changes are coloured in a gradient from red to blue for up or downregulated in COVID-19 +ve versus –ve, respectively. Sample size for subcohort A: n = 256 plasma samples from 55 COVID-19 positive ESKD patients, versus n = 51 ESKD controls (one sample per control patient). Sample size for subcohort B: 52 samples from 55 COVID-19 patients and 11 non-infected patient samples (single time-point). (d) Associations of proteins and COVID-19 severity (subcohort A). Summary statistics for all 436 proteins are shown. Pvalue = nominal p-value from linear mixed model. Adjusted Pvalue = p-values after Benjamini–Hochberg correction. Fold change = estimated fold change from regression coefficient. Proteins are ordered first by whether they are significant or not (at 5% FDR), then by linear gradient (effect size) from positive to negative. Note the associations are not ordered by p-value so strong associations do not necessarily appear at the top of the table. (e) Predictors of clinical course from Random Forests. Importance metrics for each protein for prediction according to a random forest model trained to predict current or future severe/critical disease using the first sample of each patient. Proteins are ordered by mean minimal depth across all trees – this was used as the primary importance metric. (f) Proteomic predictors of fatal COVID-19. Summary statistics from joint models for fatal disease. Results f [...]

Genes (385): IGFBP1 TRAF2 PCSK9 NTF4 CHIT1 AZU1 CXCL9 FETUB DNER IL33 MASP1 CCL11 CD5 IL17D AXIN1 ZBTB16 TGM2 OSMR RARRES2 CXCL11 IL17A LTBR CCL2 CKAP4 TIMD4 EIF4G1 FCRL6 CD274 MGMT IL1R2 IGFBP6 LILRB1 TNFSF14 PGF PLXNB2 CXCL10 CR2 CHL1 PECAM1 KIT TNFRSF13B STK4 FCGR2A PRSS27 IL12B PPP1R9B FAM3B MERTK TIMP4 DCN VEGFD ITM2A JUN EGLN1 ITGB2 LCN2 SFTPD CLEC4G TCN2 CXCL5 IL17RA SELE VCAM1 CXADR COL1A1 SOD2 IL20RA PLAUR IFNLR1 ADAMTS13 SPON1 CCL17 F7 GP1BA CA4 IL18 C1QTNF1 TNFRSF14 AXL SPP1 VEGFA CLEC4C CSF1 CNTNAP2 KRT19 ITGB1BP2 NPPB ENG LTBP2 LEP CX3CL1 IL27 GRN ICAM1 TNFSF12 SOD1 SRC CLEC4D TANK PRDX3 PADI2 MARCO CCL4 NCAM1 GDF15 TIMP1 NOTCH1 CTRC TREM1 CNTN1 CEACAM8 VSIG2 CES1 IL7R IL13 CST5 DPP10 PRELP ACE2 MPO IKBKG TNFRSF11A BACH1 IL4R IL2RB SERPINA12 IL6R IRAK4 AREG ANGPT1 KPNA1 EGFR RETN TSLP MBL2 MFAP5 CNDP1 CD163 SIT1 LAMP3 COMP IL10RA REG3A MMP12 SH2B3 PRSS2 HCLS1 KITLG PON3 SLAMF1 IRF9 NRTN TIE1 GAS6 SAA4 TNFRSF1A IL17C CHI3L1 LYVE1 CD8A HGF TGFBI CDSN STC1 IRAK1 CCL23 NCR1 PSIP1 CCL25 TFPI CST3 ARTN BOC CCL15 LY75 IL16 PARP1 FAP CD84 LAG3 IL10 SELPLG NF2 IL6 MMP3 FAS SERPINA7 SRPK2 MMP9 CD6 CD40LG QPCT PIK3AP1 NID1 CD4 IL7 PI3 CCL20 APOM FABP4 PRDX5 SPRY2 THPO ANGPTL3 CCL14 LIF SULT1A1 TNC FABP2 LPL AOC3 DLK1 PLXNA4 CRTAC1 PGLYRP1 TGFA PCOLCE PRCP CXCL6 IGFBP7 MEPE CDH5 CASP3 CLEC7A HAO1 TEK GLB1 CCL16 PTX3 SCGB3A2 REG1A EFEMP1 RIGI TNF PRSS8 ITGA11 FCN2 FXYD5 ICAM3 NFATC3 UMOD PDCD1LG2 SERPINA5 LILRB2 TREML2 IL36R CD83 NGF IFNG CTSD COL18A1 DGKZ CA5A CDH1 THBS4 CDCP1 CPA1 GLO1 FGF2 PAM SPON2 CLEC4A KLRD1 LILRB4 SELL PTH1R IDUA TNFRSF10A AMBP MMP10 TNFSF10 MET LIFR PROC DCTN1 CD46 THBS2 SORT1 ARNT HEXIM1 CCL13 CCL7 CA3 TNFRSF11B DFFA ITGB6 HNMT CCL24 TRRAP TPSAB1 MEGF9 AGRP CCL3 TF PRKCQ CSTB CD244 CD28 ADA ITGAM MMP2 GDNF IL4 S100A12 EDAR CFHR5 ALCAM CCL8 HSPG2 CLEC6A SELP PTPRS HSD11B1 CCL5 HMOX1 IGFBP3 IL1RN CD59 CPB1 CTSZ ADM DEFA1 ICAM2 NRP1 BTN3A2 TNFRSF10B TRIM5 FGF19 VASN CXCL12 TNFSF11 CXCL1 HAVCR1 CCL28 PLA2G7 CA1 GNLY ANPEP FCRL3 DECR1 IL2 EIF5A ANG TNFRSF9 MMP7 SIRT2 CD93 LILRB5 TNFSF13B PRDX1 DAPP1 ST6GAL1 IL10RB CCL18 KLK6 CD40 OSM MB TNFRSF10C EPHB4 PAPPA TNFRSF1B CXCL8 CTSL CXCL16 TGFBR3 GP6 IL12RB1 DCBLD2 IL5 SPARCL1 ITGA6 REN MILR1 PLTP TRIM21 SH2D1A GALNT3 TNXB LTA IL1R1 DPP4 FCGR3B PRTN3 CCL19
Column: elife-64827-supp1.xlsx-SF1a-Unnamed_2; elife-64827-supp1.xlsx-SF1c-Unnamed_2; elife-64827-supp1.xlsx-SF1d-Unnamed_2; elife-64827-supp1.xlsx-SF1e-Unnamed_2; elife-64827-supp1.xlsx-SF1f-Unnamed_2; and 5 more

Genes (220): DFFA PLAT LYVE1 IL12RB1 HNMT TNFRSF1B DLK1 IL6R TNF IL1RN CXCL5 VWF MGMT DNER HGF GNLY NFATC3 PRDX5 CASP8 CCL11 EPCAM F2R CLEC4A CCL8 TNFRSF10B S100A12 ITGB1BP2 ICAM1 PADI2 EIF4G1 CCL2 PIK3AP1 CDCP1 QPCT AZU1 IRAK1 SERPINE1 TGFBI CST5 TNFSF14 PRDX3 LGALS3 CES1 CR2 PPP1R9B SORT1 MMP1 CX3CL1 BACH1 GDF15 HEXIM1 CLEC6A TANK CCL5 IGFBP2 CFHR5 PDGFA EGLN1 CTSL IRAK4 GLO1 OSCAR SRPK2 TRIM21 PRSS27 PCSK9 DKK1 TRAF2 IKBKG IFNLR1 PRTN3 CSTB CCL3 CXCL10 RIGI DAPP1 SRC GAS6 ST6GAL1 AREG CD274 LIF CD40LG ACE2 PTPRS TNC ACP5 GLB1 IL17RA CCL16 CASP3 NID1 APOM IL6 IL17A AXIN1 ANGPT1 SPRY2 KITLG SAA4 HSD11B1 CXCL11 CXCL6 CD163 TCN2 LAMP3 SERPINA5 DCTN1 PTX3 LIFR TNFRSF1A KPNA1 MMP12 MPO CXCL12 PLTP LILRB1 SH2B3 IL18 BTN3A2 IL2RA LILRB2 FABP2 CXCL1 BLMH PLAUR STK4 KIT FXYD5 C1QTNF1 NF2 CNTN1 SELL IFNG TIMD4 AGRP GDF2 SFTPD ANGPTL3 IL4R KRT19 LAG3 TNFSF13B STC1 FAM3B NGF TRIM5 PSIP1 EPHB4 DPP4 PARP1 IL33 LDLR IL18R1 KLK6 IRF9 ICAM2 SPON1 CCL4 IL2RB ITM2A CCL7 SULT1A1 TNFSF11 IL10RB TNFRSF10A SOD1 MFAP5 ADA GALNT3 HCLS1 PDGFB CCL13 HMOX1 IL33R CDH5 VEGFA DEFA1 IL24 LGALS9 GRN TGFB1 GP6 IL18BP PON3 IL10 ITGA11 CKAP4 FLT3LG PRDX1 CRTAC1 LTBP2 LILRB4 MET CD6 CCL19 IL2 MERTK ZBTB16 PCOLCE IL7 BOC RETN CCL23 PECAM1 VCAM1 PDCD1LG2 IL10RA CXCL8 SH2D1A TIMP1 SIRT2 ARTN MILR1 HBEGF PLXNB2 DGKZ ICAM3 DECR1 IGFBP3
Column: elife-64827-supp1.xlsx-SF1i-Supplementary_File_1i_Comparison_to_other_proteomic_studies_of_COVID-19_positive_vs_negative_patients

Genes (195): SRPK2 PON3 CTSL CXCL11 NF2 PRSS27 DCTN1 GP6 DLK1 IFNG MILR1 CCL19 GDF15 TRRAP IRAK1 CR2 ARTN ICAM3 CRTAC1 IL1RN PDCD1LG2 CD40LG GALNT3 MMP12 SOD1 CXCL10 TRAF2 ST6GAL1 STC1 PRDX5 PCOLCE TGFBI TRIM21 CDCP1 IRF9 HSD11B1 PLXNB2 CCL13 HCLS1 RIGI MERTK TNF CXCL8 MET TNFRSF10A TNC AREG IL7 TNFSF13B IL12RB1 CCL3 ITGA11 IL10 HMOX1 GRN KLK6 PCSK9 CKAP4 NGF LIF DAPP1 BTN3A2 PSIP1 TNFRSF10B SPRY2 LAG3 C1QTNF1 FAM3B S100A12 HNMT CCL11 AXIN1 IL4R DNER LILRB2 IGFBP3 SELL IFNLR1 TRIM5 GLB1 PADI2 CXCL1 CCL23 IL6R PTX3 PRDX3 CXCL6 IL10RB IL6 TCN2 IRAK4 FABP2 PLTP ITGB1BP2 APOM TANK PRTN3 ANGPT1 IL33 LIFR LTBP2 LYVE1 DECR1 DFFA PRDX1 TNFSF14 STK4 CLEC4A GLO1 CASP3 VCAM1 CNTN1 AZU1 CD274 SERPINA5 HEXIM1 IL17RA IL2RB IL10RA CCL2 VEGFA GAS6 CXCL5 SH2D1A SPON1 EIF4G1 KITLG CCL16 HGF CCL5 SIRT2 AGRP BACH1 GNLY CXCL12 IL17A CCL4 NID1 ITM2A PARP1 PPP1R9B NFATC3 DGKZ FXYD5 PIK3AP1 ANGPTL3 CX3CL1 TNFSF11 PTPRS TNFRSF1A BOC CST5 EGLN1 MPO CCL7 SULT1A1 CSTB CLEC6A IKBKG CFHR5 CCL8 LILRB4 MFAP5 KIT ACE2 IL2 CDH5 TNFRSF1B CD163 PLAUR KPNA1 SH2B3 DPP4 TIMD4 QPCT ICAM1 SAA4 IL18 LAMP3 PECAM1 SRC CES1 KRT19 CD6 MGMT TIMP1 ICAM2 SORT1 ADA DEFA1 EPHB4 RETN ZBTB16 LILRB1 SFTPD
Column: elife-64827-supp1.xlsx-SF1i-Unnamed_2

Genes (201): MERTK CCL2 PRTN3 ACP5 IL33 CD6 MFAP5 CX3CL1 SERPINA12 LGALS3 SIRT2 CTRC CCL23 CNTN1 OSMR BOC CHI3L1 IL24 BTN3A2 CLEC4A NGF IFNG TNFSF10 TNFSF13B MB PADI2 CCL11 CSTB PI3 ADAMTS13 PLAT PON3 CXCL8 CCL16 TRIM21 DPP10 SOD1 MBL2 IL5 FLT3LG F2R VEGFA LILRB2 TEK TNFRSF11B IL18 VEGFD CR2 OSM TNFSF14 PLAUR TNFRSF10B TNFRSF1A LCN2 RETN MPO LTBR CCL15 AGRP CRTAC1 IL16 COL18A1 HGF ZBTB16 HSPB1 EIF4G1 DCBLD2 HEXIM1 VWF CXCL16 CCL19 LDLR MMP7 CLEC4C TNFRSF10A TNFRSF1B IL7 IL2RA IL6R ACE2 LY75 IL10 TGFBI IGFBP1 BACH1 FCRL6 EBI3 APOM PRDX1 FAS LILRB5 CCL24 HSD11B1 MMP9 GLO1 CCL25 TRIM5 CA3 CST3 CTSD FST BLMH IL18BP PARP1 ST6GAL1 PSIP1 JUN S100A12 SERPINA5 IFNLR1 VCAM1 HSPG2 IL17C FAM3B GDF2 HMOX1 IGFBP2 CCL3 GAS6 CLEC6A CD274 LEP LILRB1 PCSK9 LAG3 PRDX3 TNFSF11 IL4R TNF SIT1 DEFA1 CDH5 CD59 GRN NID1 LYVE1 KPNA1 MMP2 FXYD5 TCN2 IL33R CLEC4D KRT19 IL12RB1 PTX3 AZU1 CKAP4 PIK3AP1 IL1R2 CFHR5 CXCL10 HNMT PGLYRP1 SORT1 CXCL11 EGLN1 TIMP1 FGF21 IL4 LGALS9 TNFRSF10C CCL8 SRPK2 GLB1 IRF9 PRSS27 DKK1 TNC HCLS1 MMP12 IL6 GNLY SERPINE1 FETUB LIF IL20 LILRB4 IRAK1 CDSN CCL20 CTSZ CTSL PRDX5 DFFA RIGI IGFBP7 PLTP TFRC KITLG ITGB6 AREG C1QTNF1 F11R TGFA ADA GDF15 LTBP2 CASP8 CCL7 EPHB4 F3
Column: elife-64827-supp1.xlsx-SF1j-Supplementary_File_1j_Comparison_to_other_proteomic_studies_of_COVID-19_severity

Genes (178): AZU1 LCN2 PLTP PSIP1 IL27 OSM SIT1 TCN2 LAG3 CD274 DCBLD2 CLEC6A CLEC4A PRSS27 PCSK9 SERPINA12 HSD11B1 CXCL11 CCL16 PADI2 KPNA1 MPO CTSD MFAP5 TIMP1 TRRAP NGF TF CX3CL1 ITGB6 MB COL18A1 IRAK1 C1QTNF1 KRT19 CCL7 CLEC4C LTBR FAM3B LILRB4 CFHR5 HSPG2 SORT1 LILRB2 TNF CTSZ PLAUR LILRB1 CCL24 KITLG CLEC4D ST6GAL1 AGRP PARP1 CCL2 CCL19 CR2 VCAM1 GDF15 PON3 RIGI LYVE1 FAS TNFRSF11B LILRB5 HGF FXYD5 IL6R LIF CCL20 MMP2 ADA HMOX1 CXCL8 IFNLR1 PRTN3 CNTN1 SOD1 TNFSF14 IL17C ACE2 EGLN1 CSTB CDSN TGFA CRTAC1 GAS6 CD6 PRDX5 IL4R GLO1 BTN3A2 IGFBP1 TNFRSF10C S100A12 IL10 CCL8 IRF9 SRPK2 CA3 CCL25 OSMR ZBTB16 SIRT2 CDH5 TGFBI IL1R2 RETN IL7 IL33 CXCL10 BACH1 CXCL16 CKAP4 VEGFD CHI3L1 MMP12 TEK HNMT DEFA1 JUN AREG MMP9 MMP7 PGLYRP1 VEGFA CST3 CCL11 CTRC TNFRSF10A BOC TNFRSF10B TRIM21 GLB1 NID1 CTSL PRDX1 IL16 CCL3 FETUB IGFBP7 TNFRSF1B TRIM5 DFFA DPP10 CCL15 TNFSF13B PTX3 IL12RB1 PIK3AP1 CCL23 EPHB4 IL6 MBL2 TNC TNFSF11 TNFRSF1A PRDX3 LEP HEXIM1 GNLY HCLS1 LTBP2 TNFSF10 SERPINA5 ADAMTS13 MERTK CD59 APOM PI3 IFNG LY75 GRN IL18 FCRL6 IL5 EIF4G1 IL4
Column: elife-64827-supp1.xlsx-SF1j-Unnamed_2

Paper: PMC8064756
